Paper: PMC11739777
Gene lists read by software from the paper's tables and supplementary files (Rummagene). Names were converted to human gene symbols, whatever the organism studied; row order is not kept.

Column: ccr-23-4026_supplementary_table_s1_suppts1.xlsx-Sheet1-Supplementary_Table_1_Custom_virtual_gene_panel_included_in_the_whole_exome_sequencing_analysis
Genes (52): ACVR2A, AKT2, APC, ARID1A, ASTN1, ATM, ATR, ATRX, AURKA, BRAF, BRCA1, BRCA2, CCNE1, CDKN2A, CHEK2, EGFR, ERBB2, ERCC1, FGFR1, FLT1, GATA6, GNAS, IDH1, IGF1R, JAK1, KDM6A, KMT2C, KRAS, MDM2, MET, MTOR, MYC, NALCN, PAK4, PALB2, PBRM1, PTEN, RB1, RET, RNF43, SMAD3, SMAD4, SMARCA2, SMARCA4, SMARCB1, STK11, TCF3, TGFBR1, TGFBR2, TP53, TSC2, ZEB2
